Paper: PMC11843472
Source: Rummagene, which extracts columns of genes from supplementary tables. Genes are given as human symbols even where the study used another organism, and not in the table's order.

Column: CCR3-13-e70118.nxml-TABLE_2-Hormone
Genes (8): BRD2 CD4 OCA2 PLOD1 POMC PRL SLC25A5 TBXT

Column: CCR3-13-e70118.nxml-TABLE_3-Hormone
Genes (7): BRD2 CD4 OCA2 PLOD1 PRL SLC25A5 TBXT
